Paper: PMC3527515
Source: Rummagene, which extracts columns of genes from supplementary tables. Genes are given as human symbols even where the study used another organism, and not in the table's order.

Column: pone.0052433.s003.xls-Table_S3-1-Unnamed_1
Caption: total of 370 and 399 antisense eQTL were identified in liver and muscle, respectively (**Table S3**)  The eQTL mapping results of antisense transcripts in liver and muscle.(XLS)  Click here for additional data file
Genes (247): SNX24, MASP2, HOOK1, PCCB, SPR, DNAJC21, CDH5, CASP7, C9, JCHAIN, MMP24, TMEM97, GRB14, ARHGEF10L, COX6A1, DTX2, HACL1, ACY1, POSTN, PRDX3, LAD1, NOAZFP, ACADSB, ASAH1, ARPC5, ECHDC2, NUCLEOLIN, GABARAPL2, PHAX, QDPR, ADI1, CEBPD, ACAA1, LIPA, DYNC2LI1, CTH, MRPL53, ACBD5, OGA, ALDH9A1, ATP6V0C, TXNDC15, TDO2, TF, FMNL2, MAT1A, PBX2, LETMD1, DDX59, SLC27A2, ACSL5, RAPGEF5, ERGIC1, NR3C1, COPB2, GSTZ1, KATNA1, HSD17B12, LSM4, CAP1, LDHD, GORAB, YWHAQ, SAR1A, ORAI3, MTARC1, PPP1R15B, C8B, FDFT1, CCL16, JARID2, PTGES3, RIDA, KCTD6, EIF5B, ATP11C, GOT1, EEF1G, VAV3, XPNPEP1, DYNLL2, GSTO1, SS18L1, SCPEP1, OXNAD1, ANXA4, VPS26A, PON1, AHCY, HSP90AB1, PEAK1, GSTT4, PCBP2, TMPO, POLR2H, ITM2B, RPS4X, SEL1L, FGL1, SRSF2, MEGF8, CHD1L, RDH16, WAC, SRA1, SLC25A30, LIPC, GRAMD2B, ACSL4, OBSL1, HAO1, PECR, RANBP9, PROX1, ITPRIPL2, PXDC1, RPL37A, FGB, TOLLIP, MB21D2, SDC4, PRPF38B, HAAO, COX7C, CMBL, CPB2, SNX3, PSMB5, ACAT1, ADH4, EHD1, TCF7L2, SCARB2, GSTM4, SLC46A3, PTPN21, GPC3, CRP, ARID1B, TMEM243, SSBP3, PRDX5, EIF3E, NQO1, TMCC3, ATP5PB, TMEM14C, GNE, RAB13, SUGP2, RDX, TMEM209, BHMT, GPD1L, RP9, GNMT, HPX, PCSK5, MTIF3, IVD, BUD31, MAGT1, PCYOX1, LAMB3, ERAP1, STRIP1, NUMB, KATNB1, RBL2, RSU1, IRF8, KDM3B, CYP4A11, OARD1, ZFP36L1, ATP11A, MSRA, CYP2D6, TMT1B, EIF3D, CLTRN, LY75-CD302, CAMK2D, DAPK1, SMIM12, COA5, CAPZA2, FNDC3B, RRM2B, PPP4R3A, EFTUD2, DTD1, SULT2A1, CES1, PIGY, MIGA2, BCKDHB, FIS1, AKAP5, IPO5, UNC13D, ATP13A3, PLA2G10, TOMM22, GPX1, CYP3A4, QPRT, OSTF1, GSR, FHIP2A, TRIB2, NDUFC2, NRP2, FAM204A, FBXO3, CALM1, LTAP1, GLYAT, RPN1, C6orf62, HSPD1, ABHD3, C1QBP, SETD3, AASS, DPYS, CANX, PHYH, SELENBP1, CALU, RASGEF1B, PAIP2, BUB3, ARID5A, UVRAG, SERINC3, GNG5, AFF4, PEX3, SCP2, ATIC, UPF2, WBP2, NDUFA6, SERPINA3, S100A10, IER3IP1

Column: pone.0052433.s003.xls-Table_S3-2-Unnamed_1
Genes (298): AKAP7, CIRBP, AMOTL2, LNPK, MECP2, WBP2, C1QBP, TACC2, TMEM109, GTPBP10, CLIP1, UPF2, PTPN21, USP47, AP2B1, PRPF31, BLOC1S4, TECR, WLS, HSD17B12, BCKDK, CIAO2A, EIF4E3, PTGES3, PRKAR1A, HADHB, HJV, LDHD, MED13, PSMC1, GEMIN7, BIN1, GHR, DHX36, WAC, CEBPB, FEM1B, SESTD1, STK11, SEC23IP, ETFDH, ECH1, GPR27, CDC14A, CYYR1, EEF1G, KATNA1, IPO5, CFAP298, COA8, TTN, NOL7, SLC38A2, DIAPH1, BLCAP, TPT1, ZFHX3, SETD5, RBL1, OGA, TMEM184C, PRDX3, IFRD1, YY1, PBRM1, AHI1, PALB2, UBXN1, IL6R, AMOTL1, LIMCH1, ARL1, ARID1B, SPEG, CLN5, RBM38, MTCH2, RAD23B, PGAM2, SEPHS1, EFCAB7, ZFP36L1, ASB8, SH3BP5, AGPAT5, POLR1G, FBXO3, RRM2B, FGF13, TNNT1, DNAJC25-GNG10, RXRA, PTP4A2, DTX2, DMXL1, BECN1, ABITRAM, BSDC1, CALM1, MRPL14, NEXN, PTEN, HOMER3, NQO1, BAG3, DAG1, MAPK14, PPP4R3A, SGCB, TXNDC15, ZNF821, MYO9A, PRKAB2, ARL6IP5, NUMB, BUD31, SCYL1, LIFR, NAA50, QTGAL, GTPBP1, SYNRG, RNF170, PGRMC2, PHKG1, PRKACA, GSTP1, ANXA7, EHD2, GNG10, PCMTD1, ACAT1, SLC25A3, FHIP2A, EIF3B, COX7B, VPS26A, EMG1, MIEN1, EIF3I, PTP4A3, DYNLT1, CFDP1, IAH1, ERAP1, CDKN1B, ORMDL3, C6orf62, SLAIN2, DOCK9, COPB2, FH, TMEM41B, MAP7D1, LAMP2, RPS4X, SLC38A4, JARID2, GPD1L, DHPS, MTIF3, BLVRB, SEPTIN7, KDELR1, CACNA1S, MYL12A, MYOM1, CHRD, MRPL45, ARID5A, AFF4, TFAM, POGZ, GNG5, SMYD2, ZRANB2, GGPS1, SLC25A36, EIF4E, PIP5K1A, APOD, ARHGAP5, BCAP31, NR3C1, SKIC8, PIGY, HOOK3, KIF13A, CAPN2, EGFR, CRK, NEURL1, SRRM1, REEP1, MEGF8, DDX21, ZNF251, TOMM22, FARP1, EIF5, YWHAG, CPNE3, NAPEPLD, SON, BAG1, NET1, DARS1, PLA2G10, MAT2B, MRPL53, FTL, TIAL1, TENT4B, DCUN1D1, MACROH2A1, COL5A2, BNIP3, PYGM, DNAJB6, TPM1, UPF1, LPIN1, GLO1, PPP1R1A, TSN, PGK1, USP24, YME1L1, RPS3, UBE2D4, BIRC3, GIGYF2, PSMB5, PHYH, CACUL1, GTF3A, EIF2S2, RPL37A, NUP54, ZCCHC24, SNX6, RP9, CLIC5, AURKAIP1, GPC3, TBL1X, MMADHC, ALDH9A1, KRTCAP3, VCF1, IRGQ, TNPO1, HSPB6, HNRNPH2, YWHAB, CORO6, PKIA, EMD, DDX19A, CHLSN, DDX59, SCPEP1, POLR2L, UTP11, SH3PXD2A, FOXJ3, NAMPT, DYNLL2, PCNX4, ULK2, ASPH, PCBP2, PRXL2C, CALM2, TMEM243, FNDC3B, LDB3, FYCO1, TAF1D, MSH6, ZFP91, SCYL3, AKAP10, GRAMD1A, MAGT1, TMED5, MRPS21, PKM, MED8, COPS8, GPS2, NUCLEOLIN, MMP24, MICU3, EEF1D, G3BP1, RPS27, FLNC

Column: pone.0052433.s005.xls-Sheet1-Table_S5_primers_for_strand-specific_reverse_transcription_and_real-time_PCR
Caption: [49]. In brief, reverse transcription was performed on each RNA sample with strand-specific primers (**Table S5**)  Primers for strand-specific reverse transcription and real-time PCR.(XLS)  Click here for additional data file
Genes (8): ENO3, LDB3, CA3, IGF2R, EIF4A2, C1QB, ADH4, GATM

Column: pone.0052433.s002.xls-Sheet1-Table_S2_The_normalized_expression_level_of_sense_and_antisense_transcript_of_the_imprinting_genes_in_liver_and_muscle
Caption: and antisense transcripts of these imprinting genes in liver and muscle are listed in **Table S2**  The normalized expression level of sense and antisense transcript of the imprinting genes in liver and muscle.(XLS)  Click here for additional data file
Genes (73): TMEM60, ACD, PHLDA2, PLAGL1, ALDH1L1, MEST, CD81, ABCG8, GAREM1, FERMT2, TIGD1, PLPP2, PTPN14, CDK4, PON1, DDC, DGCR6, MAGEL2, IGF2R, GNAS, NAP1L5, DCN, SALL1, SLC4A2, FASTK, OBSCN, GPT, SDHD, USB1, PHPT1, GRB10, FGFRL1, COMMD1, CHMP2A, TFPI2, BEGAIN, SLC67A1, ZFP36L2, EGFL7, SIM2, SNRPN, CCDC85A, PON3, SGCE, GATM, SLC22A2, PON2, HOXB3, IMPACT, RBP5, IGF2, UBE3A, LDB1, HSPA6, RPL22, MRGBP, BLCAP, MAGI2, SLC38A4, RAB1B, KBTBD3, TSSC4, PAOX, APBA1, NDN, PPP1R9A, TSHZ3, PEG10, FUCA1, FBRSL1, HES1, MPC1, WRAP73
